Source: Rummagene, which extracts columns of genes from supplementary tables. Genes are given as human symbols even where the study used another organism, and not in the table's order.

Genes (17): ADRB2, AR, CAMSAP2, CCNA2, CDK2, CHEK1, DPP4, ESR1, GSK3B, HSP90AB1, MAPK14, NCOA1, NCOA2, PPARG, PRSS1, PTGS2, RXRB
Column: mmc33.pdf-117-ESR2

Genes (11): AR, CAMSAP2, ESR1, ESR2, F7, HSP90AB1, NCOA2, NOS2, PTGS1, PTGS2, SCN5A
Column: mmc33.pdf-118-NCOA2

Genes (14): AR, CDK2, CHEK1, DPP4, ESR1, ESR2, GSK3B, HSP90AB1, MAPK14, NOS2, PPARG, PTGS1, PTGS2, SCN5A
Column: mmc33.pdf-119-PTGS1

Genes (18): ADRA1B, ADRA1D, ADRB2, CAMSAP2, CDK2, CHEK1, COLQ, DPP4, ESR1, F7, GABRA1, GSK3B, HSP90AB1, MAPK14, NCOA2, PRSS1, PTGS2, SCN5A
Column: mmc33.pdf-120-RXRA

Genes (18): ADRA1A, ADRA1B, ADRB2, AR, CAMSAP2, CHRM1, CHRM4, ESR1, NCOA1, NCOA2, NOS2, PPARG, PTGS1, PTGS2, RXRA, SCN5A, SLC6A3, SLC6A4
Column: mmc33.pdf-121-HSP90AB1

Genes (16): AR, CAMSAP2, CCNA2, CDK2, CHEK1, DPP4, ESR1, ESR2, GSK3B, HSP90AB1, MAPK14, NOS2, PKIA, PPARG, PRSS1, PTGS2
Column: mmc33.pdf-122-ESR2

Genes (13): AR, CAMSAP2, CCNA2, CHEK1, CHRM3, ESR1, HSP90AB1, KDR, NCOA2, NOS2, PRSS1, PTGS1, PTGS2
Column: mmc33.pdf-123-GSK3B

Genes (18): ADRA1B, ADRB2, AR, CDK2, CHRM1, CHRM5, COLQ, ESR1, ESR2, GSK3B, HSP90AB1, MAPK14, PPARG, PRSS1, PTGS2, RXRA, RXRB, SCN5A
Column: mmc33.pdf-124-KCNH2

Genes (18): AR, CAMSAP2, CDK2, COLQ, ESR1, ESR2, F7, GSK3B, HSP90AB1, KCNH2, KDR, NCOA2, NOS2, PPARD, PPARG, PTGS1, PTGS2, SCN5A
Column: mmc33.pdf-125-CCNA2

Genes (16): AR, CAMSAP2, CCNA2, CDK2, COLQ, DPP4, ESR1, ESR2, F7, GSK3B, HSP90AB1, NCOA1, NCOA2, NOS2, PRSS1, PTGS2
Column: mmc33.pdf-126-PRSS1

Genes (16): AR, CAMSAP2, CCNA2, CDK2, CHEK1, DPP4, ESR1, ESR2, GSK3B, MAPK14, NOS2, PPARG, PRSS1, PTGS1, PTGS2, SCN5A
Column: mmc33.pdf-127-NOS2

Genes (17): AR, CAMSAP2, CCNA2, CDK2, CHEK1, DPP4, ESR1, ESR2, GSK3B, HSP90AB1, MAPK14, NCOA2, PPARG, PRSS1, PTGS2, RXRA, SCN5A
Column: mmc33.pdf-128-AR

Genes (16): AR, CAMSAP2, CCNA2, CDK2, CHEK1, ESR1, ESR2, GSK3B, HSP90AB1, KDR, MAPK14, NCOA2, NOS2, PPARG, PTGS2, SCN5A
Column: mmc33.pdf-129-PTGS2

Genes (10): ADRB2, CAMSAP2, CCNA2, CDK2, CHEK1, ESR2, HSP90AB1, MAPK14, NCOA2, PRSS1
Column: mmc33.pdf-130-PTGS2

Genes (15): AGER, ANOS1, CA4, CDH13, COMP, CST6, DCLK1, FAT1, FGFBP2, HEY1, LAMC3, LGI2, PRX, SPP1, SPTBN1
Column: mmc33.pdf-131-IL13RA2

Genes (13): BTNL8, CXCL12, ETNK1, FMO5, FNDC1, GRB10, KDM7A, MAOA, MDK, PDGFRA, PLXDC1, PTGFRN, TOP6BL
Column: mmc33.pdf-131-PSD3

Genes (14): DEFA4, ERN1, FCER1A, ITPRIP, LEAP2, LY75, MMP25, NAMPT, NPC1, PFKFB3, PGM5, RGS16, SDK2, TPPP3
Column: mmc33.pdf-131-GLT1D1

Genes (10): BTC, CLASP1, DZIP3, FAM162B, GUCY1A1, IGFBP4, KLF9, PRSS12, TMEM176A, ZNF521
Column: mmc33.pdf-131-CD207

Genes (13): BMAL2, CCR7, CD28, CHPT1, DOCK9, FASN, GFOD1, HPCAL1, PIR, PLA2G4F, RPS6KA2, SAMD11, TMEM106C
Column: mmc33.pdf-131-PMM1

Genes (14): ACAN, AOC3, C4B, CCL2, CD38, CD96, IL4I1, PRELP, PREX1, RHOBTB2, SLC2A5, TMPRSS4, UGCG, ZBTB32
Column: mmc33.pdf-131-CPNE5

Genes (15): CFB, COL15A1, ELOVL4, GGT5, IGF1, MATN3, MMP7, POSTN, PTPN5, TGFB3, TMEM100, TNC, TNNC1, TPBG, UGT1A9
Column: mmc33.pdf-132-WNT7A

Genes (15): BRAF, CXXC5, FAM107A, IDI1, INSIG1, ITGB8, L3MBTL1, LMCD1, LRRC17, MAMLD1, NECAB1, NREP, PLPPR4, SERPINA3, ST6GALNAC3
Column: mmc33.pdf-132-ANTXR1

Genes (13): ADORA3, CR1, CSRNP3, FMO3, KLF6, MFAP2, MSH2, RBM43, S100A8, SFRP2, SOX7, SRPX2, TRAK1
Column: mmc33.pdf-132-TGFBR3

Genes (13): ADAMTS8, CAPS2, CCDC80, DSEL, LCP2, MINK1, NCOA3, PIEZO2, PROM2, PTPN13, SYNPO2, TNFRSF11B, ZNF385B
Column: mmc33.pdf-132-MT1M

Genes (14): ADGRL2, ADRA1B, BCL11B, COL17A1, FZD5, GALNT18, LAMA3, LTB, MEX3A, ODAM, SLC35F2, STMN3, TNNT2, WFDC5
Column: mmc33.pdf-132-HYAL2

Genes (13): B3GNT3, CLMP, EFR3B, EPHB2, EPHB3, FCRL5, FZD4, KLHDC7B, LMTK1, LRRC55, MEI1, PNOC, TP53INP1
Column: mmc33.pdf-132-IL2RB

Genes (15): ALDH1A3, ANXA3, CCK, CGN, CXCL14, EDN1, EMP2, GPR87, LRRC32, PLLP, SCG5, SLCO1A2, STXBP6, TWIST1, ZKSCAN7
Column: mmc33.pdf-133-NRGN

Genes (15): ADM, CFH, CLEC4E, COL1A1, ECM2, GABBR1, GPIHBP1, IL18RAP, IL1R2, PTPRG, RNASE2, RNF150, ROBO1, TYMS, UBD
Column: mmc33.pdf-133-FGL1

Genes (14): BMX, BTG1, CEP126, FRMD6, FUS, GPX7, MYC, PHC2, PPDPF, SOCS2, SRGN, SYTL1, TRIB1, XPO1
Column: mmc33.pdf-133-VSNL1

Genes (14): CYTIP, FIBIN, HLA-DQB2, HSD17B6, HSPA4L, KLF4, MICOS10-NBL1, MUC5B, NBL1, NRP2, SLC6A1, SLCO4C1, SPATA18, TRIL
Column: mmc33.pdf-133-CBLN4

Genes (14): ADAMTS14, ARRB1, CDKN2A, GEM, HDC, KCNMB4, KIAA0408, MYZAP, SCNN1A, SYNDIG1, TIGIT, TMEM38A, UNC13B, ZNF469
Column: mmc33.pdf-133-FGF12

Genes (14): CLEC14A, COL6A3, CTSG, GGTLC1, GREM1, HSPA12B, LMAN1, LYPD3, PDE1A, PODXL, RGN, SIT1, SLC51B, ZNF683
Column: mmc33.pdf-133-CFHR3

Genes (15): ARHGEF4, CFI, CLEC3B, DSC3, EDNRB, FHL2, GPM6A, HECW2, KCNK3, OLFML2A, PTPRB, RAMP2, RARRES1, TRIM2, TUBB2A
Column: mmc33.pdf-134-FMO1

Genes (15): AGRN, CDCA7, COL14A1, COL8A2, ENAH, GADD45B, IL18R1, OLAH, OLFM4, SOS1, TFPI, TIMP4, TMTC1, ZNF260, ZNF573
Column: mmc33.pdf-134-SDR16C5

Genes (14): AKAP12, CLEC2B, ECHDC2, IL17RD, MAFF, MTA1, MYLIP, PFKFB2, PHACTR1, PHLDB3, RYR1, TLR4, WWC2, YOD1
Column: mmc33.pdf-134-MIR145

Genes (14): ABHD5, AHNAK2, CCL20, CD163, FERMT1, FGF14, GNAL, MASP1, MORF4L2, PKHD1L1, RNF144B, SFRP4, TCF7L2, ZNF618
Column: mmc33.pdf-134-TREM2

Genes (14): ACE2, EPAS1, GLI1, IGLL5, KIAA1549, LDHD, NFKBIE, NICOL1, PTH1R, SLC27A3, STARD8, STEAP2, TBX3, TMT1A
Column: mmc33.pdf-134-TOX2

Genes (14): BATF, BDKRB1, CCL11, CD48, GIMAP1, ID1, IRAG1, IRF4, KCNE4, NCS1, REEP2, TAMALIN, TMEM125, VMO1
Column: mmc33.pdf-134-ARHGEF10

Genes (15): ABCA3, ADAMTSL3, CAV1, CAV3, CLDN1, CRTAC1, DENND3, DKK2, GASK1B, KCNN4, P3H2, PLA2G2A, TDO2, TEK, TMEM158
Column: mmc33.pdf-135-NKG7

Genes (14): BCL6, CCDC34, CD177, ISYNA1, KCNMA1, LOC102724250, NAPEPLD, NUDT16, NUP210, SLC7A11, SPATS2L, SSPN, TSHZ2, ZNF585A
Column: mmc33.pdf-135-ABCC3

Genes (13): C11orf96, FPR1, FPR2, IL33, IL6, LTBP1, NDNF, ORM1, RASGEF1B, SLC35A3, TNFRSF10C, TRA2B, VILL
Column: mmc33.pdf-135-APOA2

Genes (15): CYP4F3, DIRAS3, FAM185A, HMBOX1, IFT172, ITGA4, JUN, LTBP2, NID1, OSBPL6, RAPGEF5, RRM2, SAP30, SLC47A1, TSPAN8
Column: mmc33.pdf-135-SLC19A2

Genes (14): ABCC8, ANKS1A, B3GALNT1, CDH19, CEACAM4, CHRM3, CXCR3, DUOX1, MPP3, NDRG4, NQO1, SERTM1, SKAP1, TNS2
Column: mmc33.pdf-135-BDKRB2

Genes (15): BTNL3, CACNA2D2, CD19, CDO1, CP, DISP1, GADD45A, HTR3C, JSRP1, RNF128, TMC5, TNS4, VEPH1, ZBP1, ZNF831
Column: mmc33.pdf-135-TFPI2

Genes (15): ACVRL1, C4BPB, CA3, CDH5, CLDN5, CLIC5, CSRNP1, IRF1, KL, MEOX1, QKI, SLC1A4, SNAP25, SULF1, TMEM204
Column: mmc33.pdf-136-SDPR

Genes (14): AASS, ADA2, ADGRG3, ANO1, CCND1, EPHA3, GSN, HLA-DOA, NBPF1, NBPF11, NBPF15, RIPOR2, RTP4, SERPIND1
Column: mmc33.pdf-136-LOC101930059

Genes (13): ABCC5, ADRB1, C2orf68, DDR1, EFHC1, JUP, KRT17, MACC1, SCN7A, SLC2A14, SLFN13, VNN1, ZNF711
Column: mmc33.pdf-136-NFE2

Genes (15): ANK2, BCL11A, BHLHE41, CCDC170, CXCR4, ETS1, GPX3, KCND3, KIF26B, RABL2A, RABL2B, SLC4A11, SMCHD1, TRIM36, TRMT13
Column: mmc33.pdf-136-GPM6B

Genes (11): ADRA2A, ATOH8, CDKL5, DAPP1, ESAM, FAM43B, POU2AF1, SHE, STEAP1, SYNJ2, VIPR1
Column: mmc33.pdf-136-SH3BP5

Genes (13): ASRGL1, BHLHA15, CPB2, HRCT1, ISM1, LCN6, LUM, PDLIM3, RAMP3, SACK1D, SEMA6A, SIX4, SPINK1
Column: mmc33.pdf-136-PCP4

Genes (15): ASPN, CCNA2, CDKN3, CHI3L2, CHRDL2, CLIC3, CRLF1, GHRL, PALM2AKAP2, PCDH12, PCSK1, S100A2, SEMA5A, TMEM45A, TP63
Column: mmc33.pdf-137-CD36

Genes (13): GPR4, HIPK3, HTRA1, IRAK3, LDLR, LRRN1, RGL4, SULT1B1, TLNRD1, TMEM63A, TSPAN11, ZNF518A, ZNF84
Column: mmc33.pdf-137-THBS1

Genes (14): CARMIL1, CEMIP2, CEP55, CTSB, CXCR2, FKBP5, IFNGR1, IRS2, LILRA3, SELL, SLC26A2, TNFSF10, TRIM14, UCP2
Column: mmc33.pdf-137-THAP2

Genes (15): ACE, ATF3, FBP1, FOSL2, HHIP, IFI44, PDE4B, PNMA8A, PRKAA2, PRRX1, PTCHD1, SEC14L4, SLC1A1, SVEP1, TLR7
Column: mmc33.pdf-137-MFSD2A

Genes (15): ARHGAP15, BAIAP2, BEAN1, CD3D, CD3G, CYP3A4, LGALS2, PLA1A, PLIN5, RADIL, SASH1, SLC19A3, SULT1A1, SYT15, TFCP2L1
Column: mmc33.pdf-137-HYAL1

Genes (12): LAX1, LIF, LRCOL1, MEDAG, PHLDA1, PLA2G7, PRKCE, SMOC2, SMPD3, TNFRSF17, TRAF3IP3, UGT1A6
Column: mmc33.pdf-137-FCN3

Genes (15): ADGRE3, BMP2, CPXM1, CYP3A43, EMCN, ITGA7, NEBL, PCSK2, PLEKHA4, S1PR1, SERPINB5, SH2D3C, SLC39A8, SMAD6, TARP
Column: mmc33.pdf-138-VIP

Genes (14): APLNR, ARG1, BTNL9, CBS, CIRBP, DPYSL3, GPX8, RAB7B, SCN4B, TXNRD1, XYLT1, ZBED8, ZFP90, ZNF785
Column: mmc33.pdf-138-ZNF302

Genes (14): ADRA1A, ANLN, APOBEC3A_B, CCL5, CD44, COL10A1, ERRFI1, HMGCS1, JAK1, NUDT3, SEC14L1, SSH2, TNFRSF21, WTAP
Column: mmc33.pdf-138-GABBR2

Genes (15): ANKRD18A, APOC1, CD1E, CECR2, COXFA4L3, CSF3, CTSK, ISLR, LSS, LY6E, MYB, NALCN, PI3, TNFRSF19, VCAM1
Column: mmc33.pdf-138-MNS1

Genes (14): AKR1C3, CHI3L1, DERL3, EFNB1, F2RL3, IGLL1, INMT, PDK4, PDZD2, PRRX2, RASGRP1, SULF2, SV2B, WWC3
Column: mmc33.pdf-138-GATA2

Genes (14): AK4, CD8A, CXCR6, FOXC1, FOXF1, GPRIN2, KRT81, LRRN3, MMP3, PHACTR3, RGS1, SSTR1, TMEM130, TNN
Column: mmc33.pdf-138-NCKAP5

Genes (14): COL3A1, COL9A3, CRABP1, DAPK2, DOK5, ENC1, FKBP10, GOLGA8B, LGALS7, PGF, SEMA3G, SERPINA5, SLCO2A1, SLN
Column: mmc33.pdf-139-SFRP1

Genes (13): ACSL1, ARHGEF40, CLEC4D, IKZF2, IL33R, ITIH5, LGALS3BP, SLCO4A1, STC2, TACC2, THY1, VSIR, VWA1
Column: mmc33.pdf-139-PLAC9

Genes (14): CCDC141, CDC14B, CYP2S1, ENPP5, EPHX1, GLT8D2, IFRD1, KCTD1, KLF2, NAIP, PRR16, SLC4A8, SPIDR, STEAP3
Column: mmc33.pdf-139-APOBEC3A

Genes (14): ADAMTS1, BDNF, BHLHE22, CCDC85A, CD69, CXCL8, HSPA1A, MT1X, RASD1, SERPINE1, SLC4A4, SYTL5, TOP1, VGLL3
Column: mmc33.pdf-139-HSPA1B

Genes (12): BIRC3, CD200, COLEC11, FGF13, GJB2, KRT14, LRRC15, P2RY6, PLK2, SLAMF1, TUBB3, USHBP1
Column: mmc33.pdf-139-VWCE

Genes (13): AMPD1, ANGPT2, CHST6, EGR2, FKBP11, IL11, KRT16, NHERF2, OSR2, PDK1, PHLDA2, SCRG1, TNIP3
Column: mmc33.pdf-139-CH25H

Genes (14): ATP6V1A, COL5A3, CSTF2T, EPB41L5, ERGIC1, EXOSC1, FN1, FOXL1, NFATC2IP, NTRK3, PIP5K1A, RAD50, TSC2, TTC9C
Column: mmc33.pdf-140-GOLGA8A

Genes (14): BCHE, BCL10, C1orf54, DEFA1, DEFA1B, DEFA3, DNAAF10, NEDD9, PRTFDC1, PTPN12, ROBO2, S100A12, TM7SF3, ZNF827
Column: mmc33.pdf-140-SOX4

Genes (15): CD274, CNTN3, DNM1, DRC11, EGR1, ERP27, IGDCC4, KCNJ5, MGAT4A, ORM2, PTX3, RGS2, SLITRK6, STRAP, VASH1
Column: mmc33.pdf-140-HTR2B

Genes (15): DNAAF4, GRIA1, KLF15, PMAIP1, RANBP2, RGPD1, RGPD2, RGPD3, RGPD4, RGPD5, RGPD6, RGPD8, ST6GALNAC1, STX11, TBX5
Column: mmc33.pdf-140-NABP1

Genes (10): DACT1, FUT1, GLDN, GREM2, GSDME, NECTIN1, SCAMP5, SPOCK1, TCAP, THBS4
Column: mmc33.pdf-140-BACE2

Genes (14): CLDN18, CPM, CRYM, DIO3, DST, FGF7, HIF1A, IGFL2, KRT5, LGALS7B, NPR3, RTKN2, SLC2A1, SP140
Column: mmc33.pdf-140-FHOD3

Genes (12): CHP1, DIO2, FBLIM1, GTF2IRD2, HNRNPDL, NCKAP5L, NFASC, PLXNA4, RAB3GAP2, RHOU, SLC33A1, SMU1
Column: mmc33.pdf-141-ANKRD13D

Genes (15): ADAM12, CFHR1, DCAF7, EPB41L1, GMDS, LAMP5, LRIG2, LYVE1, NFIL3, NR4A3, NSUN6, SPATA20, SPTSSA, SRPX, ZNF862
Column: mmc33.pdf-141-NFKBIZ

Genes (10): ALKAL2, ANGPTL1, EIF1, FLRT2, GOLM1, GPNMB, IER3, LGR4, STC1, TMEM97
Column: mmc33.pdf-141-CEBPD

Genes (14): ALOX15B, ARID1A, C1QTNF7, FAM76B, FANK1, FGFR3, FRAS1, GRAMD2B, NTS, SERTAD4, SGMS2, SUSD4, TMEM71, VEGFD
Column: mmc33.pdf-141-SAMD5

Genes (15): BMP7, CCND2, CD70, CYP3A7, DUOXA1, ITLN2, MYRF, PIM2, PLAG1, SH2D1A, SLC6A4, SULT1A2, TMSB15A, TRPC3, ZBTB16
Column: mmc33.pdf-141-IGHV1OR15-1

Genes (14): ADCYAP1, AIM2, CCL13, CD79A, CREM, EDN2, EGR3, FDCSP, HPGD, LCN2, MMP13, OXTR, PTGS2, SIGLEC5
Column: mmc33.pdf-141-MUC4

Genes (14): COL16A1, EVL, ITGB6, MYOCD, NFAT5, PDE4D, PDLIM7, PHYKPL, PPP3R1, RIT1, SCARA3, SPRY1, SRGAP1, SRRM2
Column: mmc33.pdf-142-LOC100505984

Genes (15): AOX1, CCNL1, HELZ, HMCN1, ITGA10, MGAM, NLRP3, RGS5, SANBR, SIGLEC10, SLC25A37, TDRD9, TNNI2, TRIM59, TTN
Column: mmc33.pdf-142-PGM2L1

Genes (13): CASS4, CCDC71L, CTSE, CXCL2, FFAR2, LAMA2, LOXL1, MCL1, MGST1, RGS13, TMEM17, TMEM176B, TNFRSF10D
Column: mmc33.pdf-142-LOC101927647

Genes (14): APOLD1, CCBE1, CCDC146, CCN5, CXCL13, CXCL3, EYA2, FAM81B, GFPT2, GRHL1, GZMA, NR4A2, PLN, THBS2
Column: mmc33.pdf-142-AREG

Genes (14): ADGRF1, ARRDC2, CD1A, CD1C, CD27, CYP3A5, HSPA12A, JADE1, LAG3, LGI3, P4HA3, PMEPA1, TINCR, WNT3A
Column: mmc33.pdf-142-CEMIP

Genes (15): ABCA6, ADH1A, CYP1B1, CYP4B1, FJX1, GPR171, HAS2, HSPB3, IL1RN, LPL, PLPP2, PRR15L, PTPRZ1, SIX1, ZBED2
Column: mmc33.pdf-142-MMP12

Genes (13): ADAM10, ARHGEF10L, CD46, DTX3, LDOC1, MAGED4, MRPS5, PDLIM4, SENP3, SH3PXD2A, SMIM14, SYMPK, VAMP3
Column: mmc33.pdf-143-HCRP1

Genes (12): AFF3, CBR4, EMP1, GGTA1, ITGA9, ITGBL1, KLHL13, MXRA5, NHLRC3, PEBP4, PROK2, SOD2
Column: mmc33.pdf-143-FAM13C

Genes (15): ACADL, CLU, CRISPLD2, CTSD, DUSP1, FBLN2, FZD3, IP6K3, LTBP3, PADI4, RGS4, STX3, SUB1, TBXAS1, TOP2A
Column: mmc33.pdf-143-PDE7B

Genes (12): AQP5, CEP41, CLIC6, CYCS, IGK, MMP10, MT-ND6, NTN1, PGC, PNPLA6, TNFAIP3, ZFP36
Column: mmc33.pdf-143-NHS

Genes (12): ALDH1L1, ASIC1, BAAT, CD6, CNR1, FNDC4, GGTLC2, LIMCH1, LYPD1, MZB1, TMEM229A, VMP1
Column: mmc33.pdf-143-RELB

Genes (14): CXCL1, HLA-DPB1, HTRA4, IGH, INHBB, LAMP3, LRRK2, MT1A, MT1H, MUCL3, MYBPH, SCEL, SCGB3A2, UBXN10
Column: mmc33.pdf-143-DAPL1

Genes (14): ARHGAP21, C6orf62, COL7A1, DLG2, GLI2, MYH11, NPIPA5, NPIPB3, NPIPB4, NPIPB5, PIGA, PRRT2, RCC1, ZNF160
Column: mmc33.pdf-144-MAGED4B

Genes (15): CD24, CRACD, FDXR, FRZB, GALNT6, LIFR, LIN7A, PCDH7, PCDHB14, PELI1, RSPH3, SDC1, SOCS3, TLR2, TRIM68
Column: mmc33.pdf-144-TMEFF2

Genes (12): AQP3, CRISPLD1, CYGB, GZMK, H2BC11, INO80D, PAMR1, PIP5K1B, SLAMF7, USP53, XAF1, ZFAND5
Column: mmc33.pdf-144-DLC1

Genes (14): CETN2, CFAP263, CHIT1, DAAM1, GKN2, MT2A, NFIX, NTM, NUP58, PRDM6, PRSS2, RBP4, SPA17, VSIG1
Column: mmc33.pdf-144-IGKC

Genes (13): BNC2, CA2, CD2, FAP, ICOS, IGSF9, ITM2C, MMP1, NOTCH4, PLAU, PTGER1, SLC45A3, TTLL3
Column: mmc33.pdf-144-ADHFE1

Genes (14): CAMP, CCL8, COL5A2, CPA3, CXCL6, CYP24A1, DUSP5, HBD, KRT15, NELL2, RHOV, SCD, SDS, VTCN1
Column: mmc33.pdf-144-MUC20

Genes (13): ANKRD13A, ASB2, CALD1, CDH3, COL1A2, DLG5, FLNC, GOPC, HAL, HEXA, RAD23B, RAMP1, TSEN54
Column: mmc33.pdf-145-CNN1

Genes (15): B2M, BBLN, C12orf75, CD74, CPE, CSF3R, DGAT2, FCAR, FLT1, HS6ST2, MAP3K8, MMP16, MMP8, TTC8, WNK1
Column: mmc33.pdf-145-ETS2

Genes (14): ARC, ARHGAP6, CCDC80, GCA, IRAK2, MS4A2, MUSTN1, OSM, PAPSS2, REEP1, SORBS2, STIMATE, STIMATE-MUSTN1, YME1L1
Column: mmc33.pdf-145-CCL18

Genes (12): CCL19, CD300LG, CXCL10, DCSTAMP, DCXR, MACROD2, MT1E, OMG, PLA2G1B, PNMT, SERPINI2, WNT10A
Column: mmc33.pdf-145-TMEM231

Genes (14): ADGRD1, ARHGEF26, CABYR, CD8B, DCANP1, GCNT3, GDF15, HRH1, JCHAIN, LCK, MME, NIM1K, PDCD1, TNFSF13B
Column: mmc33.pdf-145-COL24A1

Genes (14): APOH, BPIFB1, CXCL9, LY6D, PDE10A, PER1, RFLNA, SELE, SERPINB4, SFTPA1, SPINK5, TCL1A, TRIM29, TSPAN1
Column: mmc33.pdf-145-SERPINB3

Genes (13): AP2B1, COL5A1, CTH, DDHD1, EP400, MACF1, MGP, OTULINL, PPP1R12B, SPOCD1, SPON2, SV2A, UQCRC2
Column: mmc33.pdf-146-SUGP2

Genes (15): ADGRE2, ARHGAP26, GXYLT2, HIF3A, KCNN3, LDLRAD4, MXD1, NR1H3, RORA, SAMSN1, SMIM10L2A, STK17B, TMEM178A, TMEM35A, VNN2
Column: mmc33.pdf-146-CTHRC1

Genes (15): AGTR1, CD4, CIMAP1B, CPXM2, EFNA5, GPR84, IER2, ITGB4, MOXD1, OGN, PTGDS, S100A9, SERPINE2, SLC28A3, TGFB2
Column: mmc33.pdf-146-SORD

Genes (14): ADIPOR2, ALPP, CORO6, CTNNBIP1, ECHDC3, FAM167A, FKBP1B, MCCC1, MTARC1, P2RY1, REPS2, RS1, RUNX1, VSIG10
Column: mmc33.pdf-146-TMEM245

Genes (15): CDH2, CPZ, F2RL2, FAXDC2, GIMAP8, GPER1, ITGA11, LXN, MMP11, NEDD4L, PLCH2, PPARGC1B, SLIT2, SPRR1A, TSPAN7
Column: mmc33.pdf-146-RHOH

Genes (15): ABCA13, APLN, AZGP1, BLK, ERICH5, GBP5, GDF10, GSTA2, HBA2, HRK, KIF19, PCOLCE2, PIP, PROM1, TFF3
Column: mmc33.pdf-146-SLC26A9

Paper: PMC11481653 (part 2 of 2)
